Paper: PMC7377061
Source: Rummagene, which extracts columns of genes from supplementary tables. Genes are given as human symbols even where the study used another organism, and not in the table's order.

Column: ol-20-02-1906.nxml--Gene_symbol
Caption: TPD52, MAFF, ISG20, LALBA, ERRFI1 and VHL were identified from the multivariate Cox regression (**Table I**)  A total of 14 genes significantly associated with overall survival according to multivariate Cox regression analysisPFKLP4HA2GRHPRSDC3PPP1R15ASIAH2NDRG1BTG1TPD52MAFFISG20LALBAERRFI1VHL
Genes (14): BTG1, ERRFI1, GRHPR, ISG20, LALBA, MAFF, NDRG1, P4HA2, PFKL, PPP1R15A, SDC3, SIAH2, TPD52, VHL
